Paper: PMC7244579 (part 5 of 8)
Source: Rummagene, which extracts columns of genes from supplementary tables. Genes are given as human symbols even where the study used another organism, and not in the table's order.

Column: 41467_2020_16327_MOESM10_ESM.xlsx-Sheet1-Unnamed_22
Caption: The present high-coverage RNA-sequencing (>200 million reads) allowed the detection of ~4**7**  Supplementary Data 7
Genes (1174): A1BG, ABCD1, ABLIM1, ACE, ACKR4, ACO1, ACOT7, ACP2, ACSL5, ACSS3, ACTR3B, ACVRL1, ADAM28, ADAMTS5, ADAMTSL3, ADAR, ADCY1, ADD1, ADGRA3, ADGRF4, ADGRV1, ADPRH, ADPRS, ADRA2A, AGAP1, AGRN, AHCY, AIDA, AKAP6, ALKBH3, ALOX5, AMBRA1, ANGPTL1, ANKFY1, ANKH, ANKIB1, ANKRD12, ANKRD54, ANXA13, AOC3, AP3B1, AP5B1, APCS, APEX1, API5, APOBEC3A, APOBEC3D, APOBEC3F, APOBEC3G, APOL1, APOL2, APOL3, APOL6, AR, ARAP2, ARB2A, ARCN1, ARHGAP23, ARHGAP26, ARHGAP27, ARHGEF3, ARHGEF40, ARHGEF5, ARID1B, ARID5A, ARL1, ARL14, ARL3, ARL5B, ARL9, ARMCX1, ART4, ASAH2, ASAH2B, ASB1, ASIC2, ASPHD2, ASPNAT, ATF3, ATF4, ATF5, ATP5MC2, ATP5MC3, ATP5ME, ATP5MG, ATP5MJ, ATP5MK, ATP5PB, ATP5PF, ATP6V0E2, ATP9A, ATRN, AVPI1, AXL, AZI2, B2M, B3GALT5, B3GNT3, B3GNT7, BACH1, BARD1, BATF2, BAZ1A, BAZ2A, BBC3, BCHE, BCL2L13, BCL2L14, BCO1, BICD2, BIRC3, BLOC1S2, BLTP2, BLTP3A, BLZF1, BRI3BP, BRIP1, BSDC1, BST2, BTC, BTK, BTN2A1, BTN3A1, BTN3A2, BTN3A3, BUB1, BZW1, C11orf52, C17orf107, C1QC, C1R, C1S, C1orf116, C22orf39, C2orf76, C3, C3AR1, C3orf52, C4A, C4B, C4orf33, C6, C6orf62, C7, CAB39L, CAD, CADM1, CALD1, CAPG, CAPN13, CARD16, CARD6, CARMIL1, CASP1, CASP10, CASP7, CBLN3, CBX4, CBX5, CBX7, CCDC125, CCDC43, CCDC71L, CCL28, CCL4, CCL4L1, CCL4L2, CCL5, CCL8, CCND1, CCND3, CCNY, CCR1, CCR5, CD164, CD274, CD2AP, CD38, CD40, CD46, CD47, CD48, CD68, CD69, CD74, CD81, CDC42EP1, CDH6, CDK17, CDS2, CEACAM1, CEACAM6, CELA3A, CERK, CFAP68, CFB, CFH, CFHR1, CFLAR, CFTR, CGAS, CGN, CH25H, CHAF1B, CHD3, CHIC2, CHID1, CHMP3, CHMP5, CLCN3, CLCN5, CLDN12, CLEC5A, CLIP3, CLK1, CLN8, CLNS1A, CLSTN2, CLTRN, CMC1, CMPK2, CMTM4, CMTR1, CNDP2, CNIH1, CNKSR1, CNP, CNTN1, COLGALT2, COMT, COPB1, COPG1, COX17, COX7A2, COX7C, CPNE3, CREM, CRTAP, CRTC1, CSF1, CSRNP1, CSRNP2, CTBP1, CTNNB1, CTNNBL1, CTNND1, CTRC, CTSO, CTSS, CX3CL1, CXCL10, CXCL11, CXCL16, CXCL17, CXCL9, CXorf38, CYFIP1, CYFIP2, CYP2J2, CYP39A1, CYREN, DAB2IP, DAPP1, DBF4B, DBI, DCAF6, DCC, DCDC2, DCP1B, DDO, DDX41, DDX60, DDX60L, DENND4A, DEPTOR, DGLUCY, DHX36, DHX58, DIAPH1, DLL1, DNAH5, DNAJA1, DNPEP, DSEL, DST, DTX3L, DUOX2, DUSP23, DUSP5, DYNC2H1, DYNLT1, EBP, ECE1, EEF1A1, EEF1B2, EEF1G, EEF2, EEIG1, EHD4, EIF1, EIF2AK2, EIF2D, EIF3A, EIF3C, EIF3E, EIF3L, EIF3M, EIF4B, ELAPOR1, ELF1, ELK4, ELOVL2, ELOVL3, EMP1, ENDOD1, ENTPD4, ENTPD6, EPHX1, EPSTI1, ERAP1, ERAP2, ERP27, ETS2, ETV6, ETV7, EXOC3, EXOC3L1, EXT1, F11, F8, FAM124A, FAM168B, FAM20B, FAM234A, FAM3C, FAP, FARP1, FAS, FAT1, FAU, FBXL18, FBXO6, FCGR1A, FEZ1, FGD6, FITM2, FKBP14, FKBP1B, FLG, FLNB, FLRT2, FMR1, FNDC3A, FOXC1, FPR3, FRMD3, FRMD4B, FRRS1L, FUT4, FUT9, FYTTD1, FZD5, GABRB3, GANC, GAS1, GBP1, GBP2, GBP3, GBP4, GBP5, GCA, GCHFR, GCNT2, GGT1, GIMAP2, GIMAP4, GIMAP6, GIMAP8, GJA4, GLB1L2, GLRX, GLS, GLTP, GMNN, GMPR, GNAS, GNB4, GNG4, GNG5, GNG7, GOLGA8O, GOLGA8Q, GPATCH11, GPBP1, GPBP1L1, GPR180, GPR34, GPR37, GPT2, GSDMB, GSDMD, GSTK1, GSTT2, GSTT2B, GTF2B, GTF3C1, GTPBP1, GTPBP2, H1-0, H1-2, H2AC18, H2AC19, H2AC6, H2AZ2, H2BC12, H2BC18, H2BC21, H2BC5, H3-3B, H4C14, H4C15, H4C8, HABP4, HAPLN3, HAVCR2, HCN2, HDLBP, HDX, HELZ2, HERC5, HERC6, HESX1, HEXB, HHEX, HIGD1A, HIGD2A, HINT1, HIRA, HK2, HLA-B, HLA-DMA, HLA-DPA1, HLA-DPB1, HLA-E, HLA-F, HM13, HMGB1, HMGCS1, HMGN2, HNF4G, HNRNPA1, HOOK2, HOPX, HRK, HSH2D, HSPA2, HSPA8, HSPD1, ICMT, IDO1, IDS, IFI16, IFI27, IFI30, IFI35, IFI44, IFI44L, IFI6, IFIH1, IFIT1, IFIT2, IFIT3, IFIT5, IFITM1, IFITM2, IFITM3, IFNLR1, IFRD1, IFT122, IGF1R, IL16, IL18BP, IL18R1, IL1RN, IL22RA1, IL27RA, IL4I1, IMMP1L, IMPDH2, INCENP, INO80, INPP4B, INTS10, INTS6L, IPO5, IQSEC1, IRAK2, IRF1, IRF2, IRF6, IRF7, IRF9, IRS1, ISG15, ISG20, ITGA9, ITGAE, ITM2B, ITPKC, ITPRIP, JADE2, JADE3, JAK2, KCNA1, KCNH3, KCNH8, KCNMA1, KCNS1, KIAA0040, KLF6, KLHDC7B, KLHL36, KLK10, KPNB1, KREMEN1, KRT10, KRT17, KRT23, KRT6B, KRT6C, KRTAP2-3, LAMA1, LAMP3, LAP3, LARP1B, LCP1, LGALS2, LGALS3BP, LGALS8, LGALS9, LGMN, LGR6, LHFPL2, LILRA5, LILRB4, LIPA, LIPH, LMO2, LMO7, LONRF2, LPAR6, LPIN1, LRATD2, LRCH2, LRG1, LRRN1, LSM5, LY6E, LYN, LYRM7, LZTS2, MACF1, MAD2L1BP, MADD, MAML2, MAN1A2, MAN2B1, MAOB, MAP1LC3A, MAP2K5, MARCKSL1, MASTL, MAVS, MAX, MB21D2, MCCC1, MCL1, MDH2, MDK, MED25, MEGF8, MFSD12, MGST3, MIA2, MICAL2, MICALL1, MID1, MINK1, MLKL, MMAA, MMP13, MMP7, MNDA, MOB3C, MOCOS, MOV10, MPP7, MR1, MRAP2, MRLN, MRPL17, MRPL3, MRPS24, MSL3, MSR1, MST1R, MT-ATP8, MT-CYB, MT-ND3, MT-ND4L, MT-ND5, MT-ND6, MT1M, MT2A, MTCL2, MTMR1, MTMR11, MTMR12, MTRF1L, MTURN, MTUS1, MUC13, MUC15, MUC3A, MVB12B, MX1, MX2, MXD1, MXD4, MYC, MYD88, MYL6, MYL6B, N4BP1, NAA15, NALCN, NAMPT, NANOS1, NANS, NAP1L1, NAT8, NAV2, NAV3, NBAS, NBEAL1, NCF1, NCOA7, NCS1, NDUFA2, NDUFA7, NDUFA9, NDUFAF8, NDUFC1, NECTIN2, NENF, NEU1, NEURL3, NFE2L3, NFIX, NHERF2, NKD1, NKIRAS2, NKX3-1, NLGN2, NLRC5, NME4, NMI, NMT1, NOD1, NOD2, NOP53, NOS3, NPIPA7, NPIPA8, NRBP1, NSMF, NSUN6, NT5C3A, NT5DC1, NT5DC2, NTRK2, NUAK2, NUB1, NUPR1, NWD2, OAF, OAS1, OAS2, OAS3, OASL, OGFR, OLA1, OPTN, ORAI2, OST4, OTUD3, OTUD4, OVOL1, OXCT1, PABIR3, PABPC1, PAICS, PAM, PANX1, PAPSS2, PARD3, PARP10, PARP12, PARP14, PARP6, PARP8, PARP9, PATL1, PCDHA10, PCDHA3, PCDHA6, PCDHA8, PCDHB11, PCDHB3, PCDHB5, PCDHB6, PCDHGA5, PCDHGB7, PCGF5, PCK1, PCMTD1, PCNP, PCNX2, PCYOX1, PDE10A, PDE8B, PDGFD, PDGFRL, PDK3, PEG10, PGAM1, PGBD4, PHACTR4, PHC1, PHEX, PHF11, PHKB, PHTF1, PHTF2, PHYH, PI4K2B, PICALM, PIERCE1, PIGX, PIK3AP1, PIK3R2, PIP4K2C, PITPNB, PIWIL4, PLA1A, PLA2G12A, PLAAT2, PLAAT3, PLAAT4, PLCXD2, PLD1, PLEK, PLEKHA4, PLEKHF1, PLEKHG7, PLSCR1, PMAIP1, PML, PNPLA4, PNPT1, POLR1E, POMGNT1, PPA1, PPARGC1A, PPM1J, PPM1K, PPP2R2A, PPP2R2D, PRADC1, PRDX5, PRKCA, PRLR, PROCR, PRPF3, PRR15, PSD4, PSMA2, PSMA3, PSMA4, PSMA6, PSMB10, PSMB8, PSMB9, PSMD6, PSME1, PSME2, PSMF1, PTN, PTS, PXK, QKI, QTMAN, R3HCC1L, RAB3B, RAB42, RAB4A, RAB8A, RAB8B, RABAC1, RABGAP1L, RABGGTB, RALGAPA1, RAN, RANGAP1, RAP1GDS1, RAPGEF2, RASGRF2, RASGRP3, RBBP7, RBBP8, RBCK1, RBM11, RBM38, RBM43, RBM6, RBM7, RBMX, RBP1, RCC1L, RCHY1, REG3G, RELA, REPIN1, RET, RFLNB, RFX5, RGS1, RGS4, RHBDD3, RICTOR, RIGI, RIPK2, RIPOR2, RMI2, RNASEL, RND3, RNF114, RNF122, RNF149, RNF19B, RNF213, RNF31, RNF43, RPL10, RPL10A, RPL13A, RPL14, RPL15, RPL17, RPL18, RPL19, RPL21, RPL22, RPL23, RPL23A, RPL24, RPL26, RPL27, RPL29, RPL3, RPL30, RPL31, RPL34, RPL36A, RPL37A, RPL4, RPL41, RPL5, RPL6, RPL7, RPL7A, RPL8, RPL9, RPLP1, RPS16, RPS2, RPS21, RPS23, RPS26, RPS27A, RPS3, RPS3A, RPS4X, RPS5, RPS6, RPS6KA6, RPS6KC1, RPS7, RPS8, RPS9, RPSA, RRP12, RSAD2, RTP4, RUBCN, SAA2, SAA2-SAA4, SAMD9, SAMD9L, SAMHD1, SAMM50, SAP18, SAT1, SBNO2, SCARB2, SCIMP, SCLT1, SCMH1, SCRT1, SDHAF3, SDS, SEC11C, SECTM1, SELENOW, SELL, SEMA5A, SERPINA6, SERPINB1, SERPINB9, SERPING1, SERTAD1, SERTM2, SETX, SEZ6L2, SFRP5, SH3RF3, SHFL, SHISA5, SHISAL1, SIDT1, SIGLEC1, SIK2, SIPA1, SIPA1L1, SKA2, SLC12A7, SLC15A3, SLC16A10, SLC16A2, SLC16A7, SLC19A3, SLC23A2, SLC25A16, SLC25A28, SLC25A3, SLC25A6, SLC26A2, SLC28A3, SLC2A12, SLC33A1, SLC37A1, SLC39A10, SLC44A1, SLC46A3, SLC4A4, SLC6A9, SLC7A2, SLC9A8, SLC9D1, SLFN12, SLFN5, SMARCD1, SMARCD3, SMCHD1, SMG1, SMG5, SMIM11, SMO, SMPD3, SNTA1, SNURF, SNX6, SOCS1, SOD2, SOS2, SP100, SP110, SPAG16, SPATS2L, SPINT2, SPTBN1, SQOR, SRGN, SRSF5, SRSF8, SSR1, ST14, STAP2, STARD4, STARD5, STAT1, STAT2, STAT6, STC2, STING1, STRIP2, STS, STT3A, STX11, STX18, STYK1, SUMF1, SUMF2, SUN2, SWI5, SYNE1, SYNPO2, SYT14, SZRD1, TAF10, TAGAP, TAOK3, TAP1, TAP2, TAPBP, TAPBPL, TARBP1, TASL, TATDN2, TBC1D1, TBC1D14, TBK1, TBPL1, TCHP, TCIM, TDRD7, TENT5A, TESK1, TFDP2, TFG, TGIF2, TGM2, THEMIS2, THTPA, TICAM1, TIMM21, TLDC2, TLE4, TLK2, TLR2, TLR3, TM2D2, TMA7, TMBIM6, TMEM106A, TMEM126B, TMEM140, TMEM168, TMEM183A, TMEM201, TMEM219, TMEM229B, TMEM256, TMEM268, TMEM50A, TMEM62, TMEM63A, TMEM92, TMPRSS11E, TMSB10, TMT1B, TNFAIP6, TNFRSF10D, TNFRSF14, TNFSF10, TNFSF13, TNFSF13B, TNFSF15, TNK2, TOR1B, TRAF1, TRAFD1, TRANK1, TRAPPC13, TRAPPC4, TREX1, TRIB1, TRIM14, TRIM21, TRIM22, TRIM25, TRIM26, TRIM31, TRIM34, TRIM38, TRIM5, TRIM56, TRIM69, TRIP12, TRPA1, TSPAN3, TTC3, TTC38, TTF2, TXNIP, TYMP, TYW5, UBA6, UBA7, UBALD2, UBD, UBE2L6, UBE2Z, UBL3, UGT2A3, ULK2, UNC13D, UNC5D, UNC93B1, UPF1, UPF2, UQCRH, UQCRQ, USP15, USP18, USP22, USP25, USP39, USP42, UVRAG, VAMP5, VAT1, VCAM1, VEGFB, VPS13D, VPS51, VSIG10L, WARS1, WASHC4, WDFY1, WDR12, WHAMM, WHRN, WWOX, XAF1, XKR9, XRN1, YBX1, YEATS2, YES1, YJU2, YPEL1, ZBP1, ZBTB33, ZBTB42, ZC3HAV1, ZCCHC2, ZCCHC9, ZFAND2A, ZFP41, ZFTA, ZFYVE26, ZMAT3, ZNF107, ZNF267, ZNF296, ZNF311, ZNF350, ZNF445, ZNF600, ZNF620, ZNF766, ZNF775, ZNFX1

Column: 41467_2020_16327_MOESM8_ESM.xlsx-Sheet1-Unnamed_1
Caption: of mRNAs and 27 of proteins, which were merged (considering a dissimilarity threshold of 0.2**5**)  Supplementary Data 5
Genes (837): A1CF, AAK1, ABCF1, ABCF2, ABHD4, ABI2, ABTB2, ACIN1, ACSM4, ACTL6B, ACTR3B, ACTR8, ADAR, ADGRL1, ADRA2A, AGO2, AGRN, AGT, AKAP1, AKAP9, AKR1C2, ALKBH4, ALPK2, ANAPC5, ANK2, ANKIB1, ANKRD13A, ANKRD46, ANLN, ANPEP, ANXA1, AP1S1, AP2B1, APBA1, APBB1IP, API5, APOBEC3B, APOBEC3F, APOBEC3G, APOC3, APOL1, APOL2, APOL6, ARFGAP1, ARHGAP17, ARHGAP18, ARL6IP4, ARMC10, ARPC5L, ASF1B, ASPHD1, ATAD5, ATF7IP, ATP2B1, ATXN7, AURKA, AZI2, B2M, BAIAP2, BAIAP2L1, BATF2, BAZ1A, BCL7A, BCL9L, BET1, BICRAL, BLOC1S6, BLTP2, BLZF1, BMPR2, BMS1, BORCS6, BPNT1, BRD8, BSN, BST2, BTF3, BTG3, BUD13, C2CD4A, C4A, C4B, CA11, CA5B, CACNG5, CADM4, CALCOCO2, CASKIN1, CASP4, CASP5, CASP7, CASP8, CBFA2T2, CBX1, CBX2, CCDC124, CCDC186, CCDC50, CCDC83, CCDC86, CCDC88A, CD274, CD44, CD58, CD63, CDC14A, CDC42EP2, CDC50A, CDH1, CDK10, CDK17, CDK5RAP1, CDKL5, CDKN1C, CDKN2B, CDT1, CENPF, CENPP, CEP170, CEP290, CEP55, CEP83, CEP85L, CERKL, CETN3, CFC1, CGNL1, CHCHD2, CHCHD5, CHIC2, CHMP4B, CLDN23, CLIP3, CLK1, CLK4, CLN3, CMIP, CMPK2, CMTR1, CNIH4, CNOT3, CNOT9, COL4A2, COL9A2, CPA1, CPLX1, CPM, CREG1, CRIPT, CSRP1, CTH, CTNND1, CX3CL1, CXCL1, CXCL10, CXXC1, CXXC5, CYB5R5, CYP2J2, CYTH1, DAB2IP, DAGLA, DBNDD1, DCLRE1C, DCUN1D2, DCX, DDX19B, DDX27, DDX60, DDX60L, DEF8, DENND3, DENND4B, DENR, DHX58, DMBT1, DMTN, DNAJA1, DNAJC2, DNAL1, DNALI1, DNMT3B, DR1, DRG1, DTL, DTNA, DTX3L, DTYMK, DUSP9, DVL2, DYNC2LI1, DYNLT1, DYRK1B, EAF1, ECHDC2, ECT2, EDA, EHD4, EIF2AK2, EIF2D, EIF4E3, EIF4G3, EIF4H, ELF1, ELF3, EMG1, EMILIN3, ENOSF1, ENTPD5, ENTPD6, EPS8L3, EPSTI1, ERAP1, ERAP2, ERI3, ESCO2, ESF1, ETV6, ETV7, EZH2, F2RL1, F5, FABP1, FAM107B, FAM111A, FAM133A, FAM171B, FANCA, FASTKD3, FBXO28, FBXO44, FBXO6, FDXR, FGA, FGB, FICD, FLYWCH2, FMN2, FN3K, FURIN, FXR2, FYTTD1, GABPB1, GAL3ST1, GALNT18, GAP43, GAREM1, GAST, GATM, GBP1, GC, GCSH, GDF11, GEN1, GGA3, GGCT, GGNBP2, GHRL, GID8, GJD2, GLA, GLCCI1, GNA12, GNG4, GNS, GPR107, GRIK2, GRPR, GRSF1, GSDMD, GSKIP, GSTZ1, GTF2B, GTF3C3, H1-6, H2AX, H2BC26, HAUS4, HDX, HELLS, HELZ2, HERC3, HERC5, HGD, HLA-A, HLA-B, HLA-C, HLA-E, HMCES, HMG20B, HNF1A, HNRNPA1, HSPA14, HSPA1L, ID1, ID3, IDUA, IFI35, IFI6, IFIH1, IFIT1, IFIT2, IFIT3, IFIT5, IFITM2, IFT22, IGFBP2, IGFBP4, IGFBP5, IGSF9, IL22RA1, IL6ST, INA, INO80E, INPP4B, INSM1, INTS10, IRAK1, IRF1, IRF2, IRF7, IRF8, IRF9, ISCA1, ISG15, ISG20, ITCH, JAG1, JMJD1C, JUNB, KAT6B, KATNA1, KCNA1, KCNT2, KCTD10, KDM1B, KDM3A, KDM4A, KHDRBS2, KIF20A, KIF20B, KIF2A, KIF4A, KIN, KLC3, KLF12, KLHL2, KMT2B, KRABD3, LACC1, LACTB, LAMA1, LAMC1, LAMP2, LAMP3, LAP3, LAPTM4A, LGALS3BP, LGALS8, LIMCH1, LIMS2, LIPT1, LMBRD2, LMO2, LMTK1, LMTK2, LOXL3, LRCH2, LRIG3, LRP10, LRRC20, LSM3, LUC7L, LUC7L3, LUZP1, LY6E, MAGOHB, MAML1, MAP3K20, MAP4, MAP4K4, MAP6, MAPK12, MAPKAP1, MAST3, MASTL, MATN2, MAX, MB21D2, MCM9, MDK, MED11, MED30, MED4, MEN1, METTL26, METTL4, MID1, MID2, MKI67, MLH3, MMP14, MMP2, MNAT1, MOB3C, MRPL10, MRPL11, MRPL16, MRPL35, MRPL43, MRPS14, MRTFB, MSI1, MSRB1, MT1E, MT2A, MTF2, MTMR4, MTREX, MUC13, MVP, MX1, MX2, MXRA7, MYCBP, MYD88, MYH10, MYL3, MYL6, MYLK3, MYO1C, MYO1E, NAGLU, NAMPT, NAPA, NCAPD2, NCK2, NCOR2, NDUFAF5, NECTIN2, NEDD8, NEFM, NEIL1, NENF, NEO1, NEURL1B, NFIA, NFKBIZ, NHERF1, NHP2, NID2, NKIRAS2, NKTR, NKX2-3, NLK, NMI, NOL9, NPAS2, NPPC, NPTXR, NR2F1, NSL1, NT5C3A, NTM, NTNG2, NUB1, NUCB2, NUDCD1, NUFIP2, NUSAP1, OAS1, OAS2, OAS3, OASL, OCRL, OGFR, OGT, OLFM1, OPHN1, OPTN, OSBP2, PA2G4, PABIR1, PABPC4, PABPC4L, PAK4, PALM, PAM, PAN2, PAQR8, PARD6A, PARP10, PARP12, PARP14, PARP4, PARP9, PARVB, PAWR, PBX3, PCBD2, PCDH17, PCGF5, PCLO, PCMT1, PCSK1N, PCTP, PDC, PDCD5, PDCD6IP, PDE6D, PDGFRA, PDLIM5, PDSS1, PDZD4, PFDN4, PFN1, PHETA1, PHETA2, PHF11, PHLPP2, PI4KA, PIK3AP1, PIMREG, PIN1, PINX1, PKP2, PLEKHA4, PLEKHA5, PLIN2, PLSCR1, PML, PNMA1, PNPT1, POFUT1, POLR1E, POLR2M, POU3F2, PPCDC, PPHLN1, PPL, PPM1D, PPM1K, PPP3R1, PPP6C, PRDM16, PRDX1, PRELID1, PRKD2, PRKRIP1, PRMT3, PRRC2B, PRRG1, PRRT3, PSMB10, PSMB8, PSMB9, PSMD9, PSMG1, PSMG4, PTER, PTK2B, PTMS, PTPN13, PTPN18, PXK, PYM1, RAB11FIP3, RAB19, RABL6, RAD23B, RAD50, RASA4, RASSF6, RBCK1, RBM12, RBM28, RBM38, RBM6, RC3H2, RCHY1, RCOR3, RERE, RET, RFC4, RFX5, RFXAP, RGS10, RHBDF2, RIGI, RIMS2, RIPK1, RIPK2, RMI2, RMP64, RNASEH1, RNF19B, RNF213, RNF24, RNF40, ROGDI, RORA, RPL21, RPL26L1, RPL28, RPL36, RPL7, RPL8, RPP40, RPS19BP1, RPS28, RPS6KA6, RPS6KB1, RPUSD4, RRP36, RSAD2, RSU1, RTCB, RTN2, RUBCN, RUBCNL, RUNX1T1, RWDD2B, SACK1E, SAMD9, SAMD9L, SAMHD1, SCAF1, SCG2, SCG3, SCG5, SCN9A, SCOC, SDR39U1, SEC24B, SEC61B, SEC61G, SECTM1, SEL1L3, SELENOF, SEMA4B, SEMA5A, SEMA6D, SEPTIN8, SERBP1, SERPINA1, SETD1A, SFI1, SGSH, SGTA, SH3BP5, SH3GL3, SHISA4, SHMT1, SIRPB1, SIX6, SKA3, SKP1, SKP2, SLC14A2, SLC17A5, SLC22A5, SLC25A24, SLC25A28, SLC25A39, SLC35A3, SLC40A1, SLC4A1, SLC9A7, SLFN13, SLFN5, SLX4IP, SMAP2, SMC1A, SMC5, SMG7, SMIM24, SMPD1, SMTN, SNAP29, SNAPC1, SND1, SNRNP200, SNX30, SP110, SP2, SPATA13, SPATA2, SPATS2L, SPC24, SPG11, SPINT2, SPPL2A, SRRM3, SSH1, SSR1, STARD4, STARD5, STAT1, STAT2, STAT3, STAT5B, STAU2, STMN1, STRN, STX16, SUFU, SUMO1, SUPT20H, SURF2, SVBP, SYNJ2, TADA2A, TAF9B, TANK, TAP1, TAP2, TAPBP, TAPBPL, TAS1R3, TBC1D14, TBC1D15, TBCC, TBCK, TCEAL7, TCERG1, TDRD7, TEKT5, TENM2, TENT5A, TENT5C, TES, TFAP4, TFCP2, TGFBR1, TMEM132A, TMEM179B, TMEM62, TMOD1, TNFAIP1, TNFAIP3, TNFAIP8, TNFRSF11A, TNFSF10, TNS1, TOM1, TP53BP1, TPD52, TPM3, TPM4, TPPP3, TPX2, TRAFD1, TRANK1, TREX1, TRIM14, TRIM21, TRIM25, TRIM26, TRIM5, TRIM56, TRMT1L, TRNAU1AP, TRUB2, TSC22D1, TSC22D3, TSEN2, TSFM, TSHZ1, TSHZ2, TSLIG3B, TTC1, TTC19, TTC7A, TUBG1, TUBGCP2, TUFT1, TWSG1, TYK2, UBAP2, UBAP2L, UBE2C, UBE2I, UBE2L6, UBOX5, UBTF, UFM1, UNC119B, UNC93B1, UPF1, UQCC1, UQCRB, USP18, USP22, USP25, VAMP2, VAMP3, VAMP5, VAV2, VPS13C, VPS33B, VPS37A, VPS4B, WDR48, WNK4, WNT4, WRN, XIAP, XPA, XRN1, XTBD1, YDJC, ZBTB40, ZC3H15, ZC3H8, ZC3HAV1, ZC4H2, ZDHHC13, ZDHHC5, ZG16B, ZNF107, ZNF205, ZNF235, ZNF267, ZNF529, ZNF574, ZNF609, ZNF664, ZNF697, ZNF703, ZNF740, ZNF770, ZNFX1, ZNG1B, ZNRF1, ZSCAN21, ZSCAN30, ZW10

Column: 41467_2020_16327_MOESM8_ESM.xlsx-Sheet1-Unnamed_9
Caption: of mRNAs and 27 of proteins, which were merged (considering a dissimilarity threshold of 0.2**5**)  Supplementary Data 5
Genes (1844): A1CF, AAAS, ABCA2, ABCA3, ABCG2, ABHD16A, ABTB2, ACAA1, ACAD10, ACADS, ACAP3, ACO1, ACO2, ACOX1, ACP5, ACTL6A, ACTN1, ACVR1B, ACVR1C, ACY3, ADAM9, ADAMTS2, ADAR, ADD1, ADM, ADNP, AFF1, AGA, AGGF1, AGMAT, AGO2, AGRN, AHCTF1, AHCYL2, AHDC1, AIFM2, AK6, AKAP10, AKAP11, AKAP9, AKR1C2, AKT1S1, ALDH5A1, ALG13, ALG14, ALKBH5, ALS2, AMIGO1, AMPD2, ANAPC7, ANK2, ANKFY1, ANKIB1, ANKLE2, ANKMY2, ANKRD46, ANKRD50, ANKRD65, ANLN, ANTXR2, ANXA6, AP1G2, AP2B1, AP2M1, AP4B1, APBA1, APBB2, APC, APLP1, APLP2, APOA1, APOA4, APOB, APOBEC3B, APOBEC3F, APOBEC3G, APOC3, APOL1, APOL2, APOO, APOOL, ARB2A, ARFIP1, ARHGAP33, ARHGEF35, ARHGEF39, ARHGEF5, ARID1B, ARID2, ARID3A, ARID3C, ARL10, ARL14EP, ARL2BP, ARL4C, ARL5B, ARL6IP5, ARMC1, ARMC8, ARMCX1, ARMCX6, ARNT, ARPP19, ARTN, ASB1, ASCL1, ASCL2, ASF1B, ASH1L, ASL, ASNS, ASPM, ASPNAT, ATAD2, ATF6, ATF6B, ATF7, ATF7IP, ATL3, ATM, ATP11A, ATP13A3, ATP1B1, ATP23, ATP2B2, ATP2C1, ATP2C2, ATP5PO, ATP6V1B1, ATP6V1D, ATP6V1H, ATP8B2, ATPAF1, ATRN, ATRNL1, ATRX, AUP1, AURKA, AVIL, AZI2, B2M, B3GALT1, BABAM2, BACE1, BAG3, BAZ1A, BAZ1B, BAZ2A, BAZ2B, BBS2, BBX, BCAM, BCCIP, BCDIN3D, BCL11A, BCOR, BET1L, BICD1, BIRC3, BIRC6, BLOC1S4, BLTP1, BLTP2, BLTP3A, BMS1, BNIP3, BNIP3L, BORCS6, BPHL, BRAP, BRD3, BRWD3, BSDC1, BST2, BTBD2, BTN2A1, BTN3A1, BTN3A2, BUB1, BUB1B, BUD13, C2CD3, C2CD4A, C4A, CA5B, CACNA1H, CACNA2D1, CACNA2D2, CACNG5, CALB2, CALM2, CAMKMT, CAMKV, CAPN7, CARMIL1, CARS1, CARS2, CASKIN1, CASP4, CASP5, CASP7, CASP8, CASR, CAST, CASTOR2, CASZ1, CAT, CBLN1, CBX2, CBX4, CBX5, CBX6, CCDC126, CCDC138, CCDC14, CCDC149, CCDC167, CCDC71, CCDC88B, CCDC90B, CCDC91, CCHCR1, CCM2, CCNA1, CCNB1, CCNB2, CCND3, CCNL1, CD14, CD151, CD274, CD44, CD46, CD47, CD63, CD68, CD74, CD81, CD9, CDC20, CDC25C, CDC26, CDC27, CDC42, CDC42BPA, CDC50A, CDC7, CDCA2, CDCA7L, CDCA8, CDH1, CDH12, CDH4, CDK1, CDK15, CDK17, CDK19, CDK8, CDKAL1, CDKN1B, CDKN1C, CDKN2C, CEACAM1, CENPF, CENPM, CEP128, CEP131, CEP20, CEP295, CEP78, CEP89, CERK, CERS1, CFAP36, CFAP97, CGNL1, CGREF1, CHCHD5, CHCHD7, CHD3, CHD6, CHD7, CHEK1, CHGB, CHKA, CHML, CHMP1A, CHMP2A, CHMP2B, CHMP5, CHODL, CHORDC1, CHP1, CHURC1, CIBAR2, CIRBP, CIT, CIZ1, CKS1B, CKS2, CLCN4, CLDND1, CLIC4, CLN3, CLNS1A, CLPTM1L, CLRN3, CLTRN, CMC2, CMC4, CMPK2, CMTM4, CMTR1, CNEP1R1, CNNM1, CNNM3, CNOT9, CNP, CNTN1, COCH, COG4, COPB1, COPG1, COPS8, COQ5, CORO2A, COX18, COX5B, COX6C, CPD, CPE, CPEB2, CPLX1, CPNE3, CPNE4, CPQ, CRIPT, CRISPLD1, CRYZ, CSDE1, CSK, CSNK1G2, CSNK1G3, CSNK2A1, CSRP2, CTBP2, CTCFL, CTDSP1, CTH, CTNND1, CTU1, CUEDC2, CWF19L1, CWF19L2, CXADR, CXCL1, CXCL12, CYB5R1, CYP20A1, CYP2J2, CYP51A1, CYP7B1, CYTH1, CYTH2, DAAM1, DAB2IP, DACH2, DAG1, DAP3, DARS2, DBI, DCAF10, DCAF13, DCAF7, DCAF8, DCDC2, DCLRE1C, DCP2, DCTN1, DCTPP1, DCX, DDR1, DDX18, DDX24, DDX31, DDX3X, DDX52, DDX60, DDX60L, DEK, DENND10, DENND11, DENND2B, DENND2D, DENND3, DENND4A, DEPDC1B, DEUP1, DGKG, DHODH, DHX29, DHX58, DHX9, DIAPH2, DLG2, DLX6, DMTN, DNAH5, DNAJA1, DNAJC15, DNMT1, DNMT3A, DNPEP, DOLK, DOP1B, DPEP1, DPH2, DPP6, DPY19L1, DPYSL5, DSC2, DSG2, DSP, DST, DTL, DTX3L, DUSP9, DUT, DYNC1LI1, DYNC2H1, DYNC2I2, DYNLT1, DZIP3, E2F1, E2F6, EARS2, ECE1, ECH1, ECT2, EDEM3, EEIG1, EFHC1, EFHD2, EFR3B, EGLN1, EHD2, EHD4, EIF1, EIF2AK2, EIF4A2, EIF4E, ELAVL1, ELF1, ELP4, EMID1, EMILIN3, ENDOD1, ENPP1, ENTPD3, ENTPD6, EPB41, EPB41L1, EPB41L2, EPB41L3, EPHB1, EPN2, EPPK1, EPS8L3, EPSTI1, ERAP1, ERAP2, ERCC2, ERCC6, ERMP1, ERN1, ESF1, ETFDH, ETNK1, ETNK2, ETS1, ETV6, ETV7, EVL, EXOC5, EXOG, EZH2, EZR, FA2H, FADS1, FADS2, FAH, FAM107B, FAM111B, FAM114A2, FAM117A, FAM120A, FAM168B, FAM171A2, FAM193A, FAM3B, FAM50B, FAM76A, FAM76B, FANCI, FAR1, FASTKD4, FBLN7, FBXL15, FBXL2, FBXL20, FBXO17, FBXO3, FBXO41, FBXO44, FBXO6, FCHSD1, FCSK, FGA, FGF14, FGF23, FGFR3, FGFR4, FHIP2B, FKBP11, FLNA, FLOT1, FLOT2, FLYWCH2, FMN2, FMR1, FNDC3B, FOXK1, FOXN4, FOXO3, FOXP2, FOXRED2, FPGS, FREM2, FSD1, FSD1L, FTO, FUNDC2, FUS, FXR1, FYCO1, FYN, FYTTD1, FZD3, FZD5, GABARAPL1, GABARAPL2, GABRA1, GAD2, GALM, GALNT11, GALNT13, GALNT2, GALT, GAS2L3, GAST, GATAD1, GBE1, GBP1, GBP6, GCA, GCH1, GCLM, GDAP2, GEN1, GFM2, GFOD2, GFPT1, GIMAP2, GIT1, GJC2, GLCE, GLDC, GLMP, GLRX5, GLT8D1, GLUL, GMPR, GMPR2, GNA12, GNAI3, GNAQ, GNB4, GNL3, GNL3L, GNPAT, GOLGA4, GOLGA7, GON4L, GOSR2, GPALPP1, GPAM, GPATCH2L, GPC6, GPM6B, GPR137, GPR179, GPR180, GPRC5C, GPSM1, GPX3, GRAMD1A, GRIK3, GRIPAP1, GRK5, GSDMD, GSE1, GSTA4, GSTO1, GTF2A2, GTF2B, GTF2F2, GTF2H3, GTF2I, GTPBP1, GTPBP2, GUCY2C, GXYLT1, H1-4, H1-5, HABP2, HAGH, HASPIN, HAUS3, HCFC1, HDAC10, HDAC4, HDLBP, HDX, HEATR1, HEATR5B, HELLS, HELZ, HELZ2, HEPACAM2, HERC1, HERC2, HERC3, HERC5, HERC6, HGF, HIBCH, HJURP, HLA-A, HLA-B, HLA-C, HLA-E, HLA-F, HLA-G, HLTF, HMCES, HMG20A, HMG20B, HMGB1, HMGB3, HMGCLL1, HMGCS2, HMMR, HNF4G, HNRNPF, HNRNPL, HOOK2, HOOK3, HPCA, HPDL, HPF1, HPGD, HS6ST3, HSD17B4, HSDL2, HSH2D, HSPA14, HSPA1A, HSPA1L, HSPA2, HSPA5, HSPA8, HTATIP2, ICA1L, IDH2, IDS, IFI35, IFI6, IFIH1, IFIT1, IFIT2, IFIT3, IFIT5, IFITM2, IFNAR1, IFNGR1, IFRD2, IFT172, IFT56, IFT80, IGDCC3, IGDCC4, IGF2, IGF2BP2, IGF2R, IGFALS, IGFBP5, IGSF9, IKBIP, IKZF4, IL1RAP, ILF2, ILF3, IMMT, IMPA1, IMPA2, INA, INPP1, INPP4B, INPP5A, INSR, IPO4, IPPK, IQGAP2, IQSEC3, IRAK2, IRF2BPL, IRF7, IRF9, ISG15, ISG20, ITCH, ITGA3, ITGA6, ITGB1, ITM2C, ITPR1, ITPR2, ITPR3, JAK1, KAT14, KAT6B, KBTBD2, KBTBD6, KCNB2, KCNG3, KCNH2, KCNH7, KCNJ6, KCNMA1, KCNT1, KCNT2, KCTD10, KDM1B, KDM4B, KIAA1217, KIDINS220, KIF11, KIF15, KIF16B, KIF20B, KIF23, KIF2A, KIF5C, KLHDC8B, KLHL11, KLHL12, KLHL15, KLHL29, KMT2A, KMT2C, KMT2D, KNSTRN, KRT2, KRT3, KRT8, KRT80, KRT9, LACC1, LAMA5, LAMB2, LAMP1, LAMP3, LAP3, LBR, LCORL, LDB1, LEPROTL1, LGALS3BP, LGALS8, LHPP, LIN54, LINGO1, LIPA, LIPC, LLPH, LMCD1, LMNB1, LNPEP, LONP2, LONRF2, LPIN1, LRATD1, LRATD2, LRCH1, LRCH2, LRIG3, LRP1, LRP10, LRP12, LRP3, LRP4, LRP5, LRPPRC, LRRC45, LRRC57, LRSAM1, LSM14A, LSM3, LSM4, LSM8, LSR, LY6E, LYPLAL1, LYRM7, LYSMD2, LZTR1, MACF1, MACO1, MACROH2A1, MACROH2A2, MAD1L1, MAD2L1, MADD, MAGEA6, MAGED2, MAN1A2, MANEA, MAP2, MAP7D2, MAP9, MAPK13, MAPK3, MAPK8IP2, MAPKAP1, MARCKS, MARVELD3, MAST4, MASTL, MAT2A, MAT2B, MAX, MBD1, MBTD1, MCC, MCEE, MCTP2, MDK, MDN1, MEA1, MED10, MED11, MED4, MEGF9, MEIS2, MET, METAP2, METRN, METTL13, METTL22, METTL2A, METTL2B, METTL4, METTL9, MEX3B, MFF, MFGE8, MFN2, MGA, MGAT4A, MGAT4B, MGAT5, MGRN1, MIA2, MICAL1, MICAL3, MICU3, MIER1, MIGA1, MIS12, MKI67, MKNK2, MLF2, MLH1, MLLT6, MLST8, MME, MMRN1, MND1, MNX1, MOB3A, MOB3C, MOCS2, MOGAT3, MORF4L1, MORF4L2, MOV10, MPHOSPH8, MPHOSPH9, MPZL1, MRFAP1, MRPL11, MRPL15, MRPL16, MRPL17, MRPL18, MRPL19, MRPL34, MRPL35, MRPL47, MRPL49, MRPL9, MRPS10, MRPS12, MRPS16, MRPS18A, MRPS7, MSH6, MSL2, MT2A, MTA1, MTARC1, MTCL2, MTG2, MTMR10, MTMR14, MTURN, MTX3, MUC1, MUC13, MVP, MX1, MX2, MYBBP1A, MYCBP, MYD88, MYL6B, MYLK, MYO1D, MYO5C, MYORG, MYRF, MYT1, N4BP1, N4BP2, NAA40, NAB1, NABP1, NADK2, NAF1, NAGPA, NAMPT, NAPA, NAPEPLD, NARF, NAV1, NBEAL1, NBN, NBR1, NCAM1, NCAPD3, NCAPG, NCBP3, NCEH1, NCOA5, NCOA6, NCOR2, NDC1, NDFIP1, NDN, NDOR1, NDUFA7, NDUFV2, NEDD9, NEK7, NELFE, NENF, NEO1, NF1, NFASC, NFKB2, NFKBIA, NFKBIE, NFKBIZ, NFYC, NHLRC3, NHS, NIPBL, NISCH, NKTR, NKX2-3, NMI, NNT, NOC2L, NOL10, NOL7, NOL9, NOP14, NOP16, NPR1, NR2F6, NRBP1, NRCAM, NRDC, NRGN, NRIP1, NRSN1, NRXN1, NSD2, NSD3, NSF, NT5C3A, NT5DC2, NUB1, NUDCD1, NUDT15, NUDT16L1, NUDT21, NUDT4, NUF2, NUMA1, NUP188, NUP210, NUS1, NUSAP1, NYNRIN, OAS1, OAS2, OAS3, OASL, OBSCN, OBSL1, OCLN, OGDH, OGFOD2, OGFR, OIP5, OLFM1, ONECUT2, OPTN, ORC5, OSBP2, OTUD3, OTUD4, PACSIN3, PAF1, PAFAH2, PAH, PAK2, PALM, PALS1, PANX1, PAPOLG, PAQR4, PARD3, PARP1, PARP10, PARP12, PARP14, PARP4, PARP9, PARVB, PATJ, PAX6, PAXIP1, PBK, PBX1, PBXIP1, PCBD2, PCBP4, PCDH17, PCDHA1, PCDHA11, PCDHA2, PCDHA8, PCDHB5, PCDHGB1, PCDHGB5, PCGF3, PCGF5, PCLO, PCM1, PCNP, PCYOX1L, PCYT1B, PDCD2L, PDCD4, PDCD6IP, PDE2A, PDE4D, PDGFD, PDHA2, PDIA4, PDIA5, PDK3, PDSS1, PDZD8, PDZRN3, PEDS1, PEX11B, PEX13, PEX19, PEX7, PFKFB2, PFKFB4, PGAP1, PGM5, PHACTR1, PHF11, PHF20, PHF3, PHIP, PHKA1, PHYH, PI4K2B, PI4KA, PIBF1, PIGC, PIGX, PIH1D1, PIK3AP1, PIK3C2B, PIK3R1, PIK3R2, PIM2, PIMREG, PINX1, PKN1, PKN2, PKP4, PLAGL1, PLCB4, PLCD1, PLCXD1, PLEKHA4, PLEKHA7, PLEKHB1, PLEKHB2, PLEKHF2, PLEKHG6, PLIN2, PLK1, PLOD2, PLSCR1, PLXDC2, PLXNA1, PLXNA4, PML, PMS1, PNPT1, POFUT4, POGK, POGLUT3, POLA1, POLDIP2, POLDIP3, POLK, POLM, POLR1A, POLR1F, POLR2D, POMK, PPA1, PPA2, PPDPF, PPHLN1, PPIB, PPM1H, PPM1K, PPP2R2A, PPP2R2B, PPP2R2D, PPP4R4, PRADC1, PRDM12, PRDM2, PRDX2, PRELID3B, PRKACA, PRKAR1B, PRKCE, PRKCSH, PRKD2, PRKDC, PROCR, PRORP, PRPF18, PRPH, PRR11, PRR13, PRR15, PRR5, PRSS23, PRXL2A, PRXL2B, PSAT1, PSIP1, PSMA4, PSMA5, PSMA7, PSMB10, PSMB2, PSMB4, PSMB8, PSMB9, PSMC1, PSME1, PSME2, PSRC1, PTCD3, PTDSS2, PTEN, PTGS2, PTK2B, PTK7, PTP4A2, PTPN18, PTPRE, PTPRF, PTPRK, PTPRN2, PUM2, PUS7L, PWWP2A, PXDN, PXK, PXMP2, PXMP4, PYCARD, QKI, QSER1, QTMAN, R3HCC1, R3HCC1L, RAB11FIP3, RAB11FIP4, RAB12, RAB19, RAB1A, RAB26, RAB29, RAB31, RAB32, RAB3D, RAB4A, RAB5A, RAB7A, RABEP1, RABL2A, RABL2B, RAC3, RACGAP1, RAD18, RAD50, RAE1, RAI1, RALGPS1, RALGPS2, RALY, RANBP6, RANGAP1, RAP1GAP2, RAP2B, RAPGEF2, RAPGEF4, RASSF6, RBCK1, RBKS, RBM15, RBM3, RBM34, RBM6, RBM7, RBMX, RBPJ, RCC2, RCN2, RCOR2, RDH10, RDX, REEP1, RELA, RELCH, RELT, REXO2, RFX1, RFX5, RGN, RGPD6, RGS10, RHOBTB1, RHOBTB3, RHOG, RIC8B, RICTOR, RIF1, RIGI, RIMS1, RIMS2, RIPK1, RIPOR1, RLIM, RMDN1, RMND1, RNASEH1, RNASEL, RND3, RNF130, RNF14, RNF141, RNF20, RNF213, RNF31, RNFT2, RNMT, RNPC3, ROBO1, ROBO2, ROR1, RPGR, RPGRIP1L, RPL11, RPL31, RPL7L1, RPP21, RPS15, RPS25, RPS6KC1, RPUSD4, RRAS2, RRM1, RRM2B, RRP15, RRP1B, RSAD2, RTF2, RTKN, RTN4, RUNDC3A, RWDD2B, RXYLT1, S1PR2, SACK1B, SACS, SAMD1, SAMD4B, SAMD9, SAMD9L, SAMHD1, SAP30, SAPCD2, SARAF, SARS2, SBNO1, SC5D, SCAI, SCAP, SCAPER, SCARB2, SCD, SCD5, SCML2, SCP2, SDAD1, SDC1, SDK1, SEC16B, SEC23IP, SEC31A, SEC61B, SEL1L, SELENOK, SELENOS, SEMA4D, SENP2, SENP5, SEPTIN10, SEPTIN6, SEPTIN9, SERAC1, SERBP1, SERF1B, SERF2, SERINC1, SERINC5, SERPINB9, SESN2, SESTD1, SETD9, SEZ6L, SF3A2, SF3B1, SF3B3, SF3B4, SFT2D2, SGCD, SH3BGRL, SHC2, SHISA4, SHISA5, SHROOM3, SIGIRR, SIK2, SIKE1, SIM1, SKI, SLC12A1, SLC12A2, SLC12A6, SLC12A7, SLC17A6, SLC20A1, SLC22A15, SLC25A11, SLC25A13, SLC25A15, SLC25A16, SLC25A23, SLC25A28, SLC25A36, SLC25A51, SLC26A7, SLC2A6, SLC30A1, SLC30A6, SLC35B1, SLC35B3, SLC35F5, SLC37A4, SLC38A3, SLC39A10, SLC41A3, SLC4A1AP, SLC4A7, SLC5A3, SLC60A2, SLC66A3, SLC67A1, SLC71A2, SLC7A14, SLC7A2, SLC7A4, SLC7A5, SLC7A9, SLC8A2, SLC9D1, SLFN11, SLFN5, SLTM, SMAD2, SMAD3, SMAD4, SMAP1, SMARCA4, SMARCC1, SMARCD1, SMARCE1, SMC2, SMC3, SMCHD1, SMG5, SMG7, SMIM11, SMIM12, SMIM8, SMPD2, SMPDL3B, SNAP23, SNAP29, SND1, SNW1, SNX11, SNX18, SNX6, SOAT2, SOBP, SORBS2, SORL1, SORT1, SOX11, SP100, SP110, SP140L, SPATA13, SPATA20, SPATS2L, SPC25, SPDL1, SPECC1L, SPG21, SPOCK1, SPOPL, SPOUT1, SPPL2C, SPPL3, SPRY4, SPTBN4, SPTLC1, SRD5A3, SREBF2, SRI, SRM, SRSF11, SRSF12, SRSF9, SSBP4, SSTR1, ST14, ST3GAL4, ST3GAL6, ST6GALNAC5, ST8SIA3, STAG2, STAP2, STARD5, STAT1, STAT2, STAT3, STAT5B, STAU2, STC1, STK25, STK3, STK36, STMN3, STRBP, STS, STX17, STX6, STXBP4, STXBP5L, SUGP2, SUGT1, SUMF1, SUMO1, SUN1, SUN2, SURF6, SVIP, SVOP, SYAP1, SYNE2, SYNE3, SYNGR1, SYNJ1, SYNJ2, SYT1, SYT11, SYT13, SYT4, SYT7, TAB1, TACC1, TACC2, TAF3, TAF8, TAF9B, TAGLN2, TAP1, TAP2, TAPBP, TAPBPL, TARS1, TARS2, TAS1R3, TASOR, TAX1BP1, TBC1D1, TBC1D10B, TBC1D16, TBC1D31, TBC1D7, TCEA1, TCEA2, TCEA3, TCEANC2, TCF12, TCF3, TCTN3, TDRD7, TENM1, TENM3, TENT4B, TENT5A, TENT5C, TESC, TEX30, TF, TFAM, TFR2, TFRC, TGFBI, TGFBR1, TGFBRAP1, THBS3, THOC5, TIAM1, TIGAR, TIMM13, TIMM17B, TIMM23, TIPRL, TJP2, TLDC2, TLK1, TM9SF2, TMBIM6, TMEFF1, TMEM120A, TMEM131, TMEM135, TMEM184A, TMEM192, TMEM208, TMEM209, TMEM219, TMEM223, TMEM230, TMEM41B, TMEM62, TMEM98, TMOD1, TMPO, TMPRSS13, TMPRSS6, TMSB4X, TMTC3, TMUB1, TMX2, TMX3, TNFRSF11A, TNFSF10, TNRC6B, TOM1L2, TOMM34, TOP2A, TOP2B, TOR1A, TOR1AIP2, TOR2A, TOR4A, TOX, TP53, TPCN1, TPD52, TPM1, TPMT, TPR, TPRG1L, TPSG1, TPX2, TRA2B, TRAF3, TRAF3IP2, TRAFD1, TRAK1, TRANK1, TRAPPC4, TREX1, TRIM14, TRIM2, TRIM21, TRIM22, TRIM25, TRIM26, TRIM29, TRIM32, TRIM44, TRIM5, TRIM56, TRIP10, TRIP12, TRIQK, TRMT10A, TRMU, TRPM1, TSC1, TSEN54, TSG101, TSHZ2, TSLIG1, TSPAN15, TSPAN2, TSPAN33, TSPAN4, TSPYL1, TSPYL5, TTC17, TTC19, TTC28, TTC3, TTC39B, TTF2, TTK, TUBE1, TUFM, TULP4, TYK2, TYMP, TYW1, TYW1B, U2AF1L4, UBA6, UBA7, UBALD1, UBE2A, UBE2C, UBE2G1, UBE2L6, UBE2O, UBE2S, UBE2T, UBE2W, UBE2Z, UBE4A, UBE4B, UBL3, UBL5, UBL7, UBN2, UBR2, UBR7, UBXN6, UCN3, UGDH, UHRF1, ULBP2, UNC5A, UNC93B1, UNG, UQCRB, USP1, USP18, USP22, USP25, USP28, USP34, USP4, USP42, USP6, UTP11, UTRN, VAMP2, VAMP5, VAPB, VARS2, VCPIP1, VCPKMT, VEGFA, VMP1, VPS13A, VPS13C, VPS13D, VPS50, VRK1, VRK3, VWA1, WARS1, WBP2, WBP4, WDFY1, WDFY2, WDR3, WDR48, WDR6, WDR74, WDR76, WHAMM, WLS, WNK3, WRAP73, WRN, WWP1, YARS1, YIPF4, YRDC, YTHDC1, YTHDC2, YY1, ZBED4, ZBTB10, ZBTB33, ZBTB34, ZBTB4, ZBTB43, ZBTB7A, ZC3H15, ZC3HAV1, ZC4H2, ZCCHC2, ZCCHC3, ZCCHC9, ZCRB1, ZDHHC13, ZDHHC20, ZFAND3, ZFHX4, ZFP37, ZFP42, ZFPM1, ZFTRAF1, ZFYVE21, ZFYVE26, ZKSCAN1, ZMYM4, ZMYND8, ZNF106, ZNF107, ZNF185, ZNF207, ZNF227, ZNF24, ZNF292, ZNF302, ZNF318, ZNF326, ZNF337, ZNF354C, ZNF358, ZNF384, ZNF395, ZNF397, ZNF48, ZNF483, ZNF512, ZNF516, ZNF620, ZNF638, ZNF644, ZNF658, ZNF691, ZNF8, ZNFX1, ZRANB3, ZZZ3
